Paper: PMC9708478
Gene lists read by software from the paper's tables and supplementary files (Rummagene). Names were converted to human gene symbols, whatever the organism studied; row order is not kept.

Column: atm-10-21-1153.nxml--Names
Caption: to the expression of glyceraldehyde 3-phosphate dehydrogenase (GAPDH). The primer sequences are presented in **Table 1**  Specific primer sequencesCTGFCYR61ANKRD1AXLTGM2LATS2GAPDH
Genes (7): ANKRD1, AXL, CCN1, CCN2, GAPDH, LATS2, TGM2
